Paper: PMC5323389
Source: Rummagene, which extracts columns of genes from supplementary tables. Genes are given as human symbols even where the study used another organism, and not in the table's order.

Column: DataSheet1.docx-0-Gene_symbol
Caption: growing HIOECs in 6-well plates were infected with P. gingivalis at an MOI of **1**  Click here for additional data file
Genes (18): LAMP3, WFDC2, SERPINA1, SLPI, CYGB, TRIM29, CD274, GRHL3, FLI1, NNMT, TNFAIP2, NRCAM, SIX1, CSF1, CXCL11, CXCL10, GAS6, USP18

Column: DataSheet1.docx-1-Gene_symbol
Caption: growing HIOECs in 6-well plates were infected with P. gingivalis at an MOI of **1**  Click here for additional data file
Genes (10): ZNF419, PDK3, NIP7, MYADM, MYPOP, KIF1C, SRSF11, DOCK11, LVRN, MCUB
